Gene lists read by software from the paper's tables and supplementary files (Rummagene). Names were converted to human gene symbols, whatever the organism studied; row order is not kept.

Genes (8): AKT1, CCND1, CDH1, CTNNB1, EGFR, JUN, MYC, TP53
Column: GHFBB-10-118.nxml--Name
Caption: the four groups was less than 11, the node was selected as crucial node (**Table 1**)  List of nodes. BC, CC, and DC indicate betweenness centrality, closeness centrality and disease score, respectivelyTP53AKT1EGFRMYCJUNCDH1CCND1CTNNB1

Paper: PMC5495899
